Source: Rummagene, which extracts columns of genes from supplementary tables. Genes are given as human symbols even where the study used another organism, and not in the table's order.

Genes (11): TIMD4 APOB PCSK9 GCKR ANGPTL3 BCAM KLK1 TAGLN APOC3 NCAN APOA5
Column: fphar-15-1448308.nxml-TABLE_1-Protein; Table1.xlsx-Table_S2_BIMR_outcome-outcome

Genes (1806): HAVCR2 HEXB HIBCH TNFRSF19 CD207 STK4 KLK3 CCDC126 CCL25 ITGA6 LDLRAP1 CCL4 FAM20A COL6A3 SF3B4 DNAJC30 SFTPA2 LGALS2 CLEC1A GFER ARG1 CTRB1 DKKL1 TNFRSF9 CD163 NT5DC3 COL2A1 PLXNA4 FGF23 CFHR3 GP5 ITIH3 DECR1 APOE ADAMTS15 CD83 ACAN CXCL14 USP15 MSLN ALDH3A1 SSC4D PBLD PVALB AGT CEMIP2 EPHB2 CRAT DEF6 ADGRE5 CCN1 TRIM5 LY96 IL4R FABP1 LZIC ARB2A GFRA1 FUT5 CBLN4 PLAU PDGFRB ADAMTS8 CPNE1 ANXA11 HBZ SPOCK2 IL6ST F2R MANBA NEK7 XCL2 EPHB4 CPLX1 CLIP2 NTRK3 NUCB1 CNRIP1 RNASE2 APCS PAM REN GPR37 PDE4A IGSF8 IL17RD CCL2 ABO PTPRS UROD CLEC4D PSMG3 SDC1 ECI2 IL33R LY75 NUDT1 CCL17 XCL1 RABGAP1L DBI PIANP INSL5 ENTPD6 HP MMP19 PACSIN3 RWDD1 IL18RAP CTSL CNTNAP2 SBDS ITIH4 PFKM CD68 CES1 EDAR FAM234B AZGP1 TNC CD40 NHEJ1 NT5M IGF2R AFM COL4A1 CHI3L1 PLCG2 WARS1 IL1RAP UST BID GNPDA1 ART3 YEATS4 SEMA7A MEP1B F11R UBE2C COL18A1 CAPN2 ACOT8 CHIT1 LACTB2 BPHL CD74 PSG3 CD244 HHIP CDON FCAR MLYCD IRAG1 PCYOX1 THOP1 TAC1 RARRES2 EPS8L2 FCRL4 IL36R AGXT BCAM MMP10 METTL24 LAMC2 HGFAC MGAT2 IL17RB MGAT4B IL32 CA8 CRH LILRA6 LGALS4 PSG7 LIFR EGFL7 CRYBB1 AMY2A DCLK1 PLTP SIGLEC6 MST1 LTBP3 PMEL CD160 ANXA5 SWAP70 ANG PARVA ARHGEF25 FGF21 FABP6 TWSG1 CX3CL1 SEMA6B RAD1 FABP4 SCARF2 IL27 CLIC5 PTPRJ REXO2 ULK3 GCNT1 GALNT3 TGM4 MANSC4 PRSS3 CD300LF CCL4L1 PSAPL1 SIRPB1 TMEM132B OLFML3 THBD ENSA WIF1 NT5C2 CA14 CABLES2 ELANE CARD9 MATN2 FUT8 SV2A RAB31 CCL24 CD6 NLGN1 GFRAL ESS2 ARSA ENPP5 LILRA3 FCN1 ITGB7 SLAMF6 SORT1 PON3 SYK TIMP4 FCGR2B DECR2 ANTXR2 PDE3A HAVCR1 DPP6 KLRK1 POFUT3 FABP9 LRP8 CRYGD SELPLG GNLY SIRPA PGM2 CNPY4 TFF2 RBP2 CC2D1A GBP1 CXCL13 FCRL1 IGFBP7 CXCL10 IL17RA FGF5 KIT EPHA10 DNAJB4 GKN2 CSGALNACT2 CDCP1 ERAP2 COL9A1 GSS IL12B VWC2 EFNA1 OLFM2 FABP2 RRM1 CNTN3 PIP4K2A MCAM C1RL LRRC15 STARD5 LRIG1 SEMA5A CA4 IFNLR1 LAYN NINJ1 BTNL9 TIMP3 CHAC2 DPEP2 MSMB NUDT2 P4HB SRA1 PSAP NAP1L4 PSG1 LGMN TREM1 ADM2 ECHS1 NCAM2 CA1 GNPTG CHGA CSTB FCRL3 CNN1 SIRT3 PTHLH PDCD1LG2 FLRT3 PDK1 CAPG LSAMP LXN GCKR ADGRB3 ERLEC1 CES3 MMP13 HAPLN1 CLEC7A CCL18 GLRX3 MANEA PLXNA1 ASL F5 BMPER MEPE FOXO1 CD22 TNFRSF8 THBS4 CDH17 C3 AREG SNCA ENPEP CRACR2A PPIE GSTA1 SFTPB KLB STAMBPL1 IL1R2 LMNB1 SERPINB9 SLPI FAM177A1 CD300A DPP7 ITGA2 TAGLN SGK3 LILRB1 WFDC2 LBP ADAMTSL1 TGM2 SAA4 EGLN1 ANXA4 MFNG CXCL9 EFNA3 EPB41 MAX HTATIP2 CPM CLEC4C SERPINE2 REG3G FBLN5 F11 MMP1 MEGF9 MCEE IL1R1 PROS1 TIRAP ALDH6A1 ASGR1 MAP4K5 ITIH2 S100A14 TNFRSF6B CHRD FAHD1 KLRB1 PDCD5 LCT CD38 LDHC ADA MAPK13 GCLM CNTN1 TMEM106B SCGB1A1 SFRP1 BSG STIM1 IGFLR1 RGMB CYB5D2 ADAMTS13 GM2A FMOD CPB2 SIGLEC7 NUDCD3 IFNGR2 ASPH ITGB6 DNPH1 SULT1A1 GZMM ACADSB NOTUM HSF1 CRNN ITIH5 BAG3 HSPG2 COMT APOA5 GDF15 SFTPA1 CD70 CGREF1 SEMA4D ADH4 SERPINE1 ERBB2 CST6 ARSK CHL1 SHH TDRKH ISCU TNFSF12 BDH2 ROBO1 INPP5B CDH5 PDK2 SIGLEC14 KLRD1 ADAM22 SAA1 TNFRSF13B PROK2 CD209 KEL NCAM1 GDNF CD177 NAPG ANPEP KLKB1 NBN PTPRN2 ITLN1 PNLIPRP1 GPC5 SPINK1 LEP ZFAND1 CERT1 WASF1 KNG1 CCL8 ERP44 CPA4 F13B UNC45A ROR1 CDKN1A PILRB MFAP2 PLAUR MTMR6 ADH7 MSTN KLK4 CLEC4A RAB22A SORCS2 ACP1 GRAMD1C APOF PLXND1 PDCD6IP RTP4 ENPP6 LY6D SCLY GPNMB PCOLCE PCSK1 CFHR5 ASPN DLK2 CCN3 CKMT2 YWHAB LPA PAG1 AGRN OGN PROK1 ADM BMP6 SCGB3A1 PPIC MMP12 LIMA1 TAGLN2 TFPI2 COL6A2 TNFAIP8 PRPSAP2 PGM1 PIK3AP1 TNFRSF10A PTGFRN SNX1 LMAN2L AKR1B1 SUMF2 POLI KLC1 PTPRU PRTFDC1 ADAMTS16 CD55 CHGB SIAE DTD1 TNFAIP3 KL RSPO3 GPA33 SMOC2 NSF TPST1 SPARCL1 NME4 SPOCK3 UGT1A6 CHST9 GPX7 SIGLEC12 AHSG DKK1 THPO CCS PECR FGFBP3 PCDH1 RECQL SULT2A1 KREMEN1 CD7 CPQ CKAP4 OMG RAP1GDS1 ABHD10 B4GAT1 ST8SIA6 CRIP2 ESM1 FAM3D IL7R CRYZ PGP ALCAM TBC1D23 SNX8 TNFRSF10B CRELD2 ARHGAP45 SVEP1 SLAMF8 SLITRK3 APRT EVL ACP5 ANGPTL2 DNAJB1 MXRA7 TMEM132C LYPD8 GRPEL1 CCL26 NTN4 MUC13 RBM17 PPP1R14A PMM2 LILRA2 CCL5 HBQ1 PPCS CSRP1 GALNT10 ANKRD27 SECTM1 SERPINF2 IDH1 APP PC IL1RN ANGPTL7 MMP16 PSME2 PSG9 DNER CD300LG LRP11 CD164 VPS26A FRZB ENPP7 IL11RA IGFALS NCS1 NUB1 SCRN1 CD63 KLK7 WWOX DNMBP REG3A TPST2 PTPRM DPY30 CA6 AFP ACAT1 CFL2 PTPRF CA13 IGFBP5 ACAA1 MZB1 SOD3 CHRDL2 IL15RA CCL7 SCO2 ENAH FGFR2 CR1 QPCTL SAMD9L CTSC IFNGR1 KLK1 SPINK7 ERAP1 NFU1 NRP1 KLK8 AP2A2 SLC39A14 WFIKKN1 KLK12 CADM1 IDI1 APBB1IP TNFRSF17 FBP2 LAMA4 EFEMP1 ESD FGFBP1 VEGFA AKT3 RTN4IP1 MPHOSPH8 SERPINA11 PRSS57 CTRC MTHFD2 ANXA2 OBP2B PSMB4 PGLYRP3 IGLL1 C1R DSG3 PLA2G1B HS6ST3 SPINT1 LRRN1 B3GALT6 ATOX1 PTGDS C9 IL12RB1 FAS CCL20 TRDMT1 ADGRG1 GREM1 TMEM190 EPO ECH1 PNLIPRP2 CLEC4G NMRAL1 PTGES2 RRM2B SRL TRIP10 CA10 PPT1 BOLA3 SERPINA9 MMP8 BRSK2 TCEA2 IL6R FAIM LILRB3 DFFA PDLIM1 HTRA1 ADAM15 DLK1 A4GALT DDX19A CD58 DPP10 TAPBPL MGLL KYAT3 UCMA ITGAM OVCA2 ECM1 NADK IL10 GSTT2B AARSD1 MCF2L TCN1 ASF1A NRCAM IL2RB CHST4 APOC1 BTD GRN TMPRSS15 SCG3 SEZ6L2 CDH6 IGDCC4 TESC KLK10 CD274 ADH5 ALPP MMP7 MAPK12 MYBPC1 CRADD LPO TFRC NECTIN2 ADA2 LYVE1 IL5RA ADIPOQ MME BIN1 CALCB APOC3 EFS SEZ6L IL10RB SIGLEC10 ELMO1 HDGFL3 SPON1 MXRA8 REG4 HAGH ATP1B2 GAA HABP4 CNTN2 GLT8D2 MYORG IMPA1 LTF BET1L ROR2 CFI TREM2 COL6A1 ADAMTS5 NDE1 RNASET2 PLG PCBD1 CPXM1 PPA1 POGLUT3 RNASE6 MUC16 CD4 THBS2 NANS AMY2B BOLA1 FH DKK3 CPE PRXL2A GHR ENO3 CLN5 GSN HAPLN4 CXCL11 HSP90B1 CDH2 A2M COMP SERPINB5 PXN F7 EGFR KIAA2013 NOG PLA2R1 GC SDF2 FGG FASLG QSOX2 RBP4 TFF3 NEGR1 PLA2G15 IDO1 GLRX H6PD DUT BIN2 MYDGF SLAMF1 CCL13 IDI2 PLOD2 UNC5D TNFSF11 DPP4 PPID BST1 PEAR1 CXCL16 BPI OSMR NAGPA ALKBH3 LAIR2 CLEC10A LGALS3BP FOLH1 APOA4 CA12 LILRA5 RTBDN PRSS2 ACADVL IGFBP2 PARP1 TNFSF14 SCUBE3 DDC NPTX2 SDF2L1 BOC QPCT VWA2 LECT2 SH3BGRL2 TRIM3 CAMP PLA2G7 SOST MAPK9 DTYMK TSTD1 TBCC CCDC134 LGALS8 MX1 PDIA5 GRK5 RAB1A GLO1 QSOX1 GALNT16 SCAMP3 GMPR BDNF LSP1 CXCL8 ABLIM3 CALCA RGMA SERPINA1 CRHBP FIS1 NPPB FAH MANF PLD3 CETN3 PTS CYTL1 CNTN5 ARG2 MAVS RPN1 TPSAB1 SERPINB8 WFDC1 BST2 CXCL1 SRGN ICAM5 GMPR2 FKBP7 NPPA IFI16 VNN2 LTBR ENTPD1 TNFSF8 SEMA4A SERPINA10 CD109 EPHX2 MSRA DPEP1 PPFIA1 POSTN SERPINA3 FKBP5 TGFA ITGA11 NAGK HEBP1 FAM20B CXCL6 APOBEC3G ART4 NDRG3 SCARB2 ROBO2 ASAH2 LTBP2 CTSV IQGAP2 HADH RTN4R NFKBIE IRAK4 MTHFS CLEC12A CTSD NPNT BTC CST3 HPSE GALNT7 PDGFC CCL23 TEC TEPSIN RAB6B REG1A KRT5 CPOX SETMAR GPD1 AKR1C1 TEK DUSP28 MPI ALDH1A1 SIRPG BPIFB1 KRT20 QDPR NT5C SPHK1 DYNLL2 FGF2 KDR WASF3 CST1 SHBG SEPTIN9 VSTM1 VOPP1 EPHB1 NETO1 AKR1C4 PI3 ICOSLG PAEP MITD1 PRPSAP1 ODAM IGFBPL1 EBI3 GSTA3 GAS1 AXL DSG2 RFESD C1orf198 PAPPA GFRA2 GALP METAP1 ANGPTL3 RIGI THY1 C1QTNF3 CNTN4 RBP1 SEMA3C ARPC1B GLYAT IGFBP6 NPY CTSB PODXL EGF VTN PCDH17 GZMK WFIKKN2 UBE2F RPS6KA1 NSFL1C CCM2 SIGLEC5 DSG4 A2ML1 CD33 MARCO IL17B PGLYRP1 CHMP1A PTX3 OLFM3 GCDH SPINK2 ISOC1 CFD CIAPIN1 PRSS27 LIPN PCOLCE2 IFNL1 FOLR2 IL16 RSPO1 CST4 FBLN1 TREML2 CTSZ SMPDL3A CDHR2 GPC1 LYPD3 MERTK GOLM1 UNC5C CLMP PRDX6 CD200R1 SDSL GLCE IL33 CCL3 DEFB1 GNRH2 BLMH ST3GAL6 NUDT9 HOMER2 PSRC1 TIMD4 ADAMTSL2 SNCG TYMP CBLN1 TFF1 EREG CST5 BLVRB THSD1 ANGPTL1 SPATA20 ENG FSTL1 INHBB PKP2 TIE1 C1QTNF9 SLC16A1 PPCDC ISG15 ATP5IF1 OAS1 SPINK6 PTK7 IGSF3 RETN LAG3 ZYX SPINK5 GGPS1 MYOC LGR4 CLSTN2 GAS6 SMAP1 MATN4 CEACAM5 DARS2 NTRK2 IHH CD46 TK2 HJV FCRL6 GZMA NAGLU FST TXNDC15 SHMT1 IL12RB2 HMOX1 TACSTD2 APMAP MSR1 NQO2 C8G CSF1 LYPLAL1 MASP1 CEP20 KLK13 MAN1A2 NLGN2 C1S PLXNC1 SPINK4 SFRP4 ENO1 UBASH3B SLC39A5 C1QTNF5 CBR3 ZG16B CMBL CST7 NUDT12 CSF2RB SOD1 ITGB2 GPCPD1 TNFRSF14 POR PDCD6 TMEM132A TNFSF13 NT5C3B IRF3 GSTZ1 CHAD HPGDS EPHA2 PRDX1 TLE5 LGALSL COLEC12 ICAM3 NMRK1 C7 POLM PRSS22 CASP8 C2CD2L TNFRSF11A LY9 B4GALT2 SPINT2 AIF1L FABP5 VASN APOB PPIL1 NAXE LEAP2 PADI4 CR2 HDGF CD200 ACY1 ST3GAL1 AKR1A1 GZMB SCGB3A2 FXYD5 LAMP3 LPL SLITRK1 CST2 IGFBP3 SCUBE1 SERPING1 NMNAT1 DSCAM POFUT1 PENK ITIH1 HYOU1 FAM3B FCN2 FCER2 SELL CEP43 PSG4 HSPB1 CPN2 EPHB6 GLTPD2 KCNAB2 TSG101 SERPINH1 ELOA BPNT2 HDHD3 PILRA SEMA6A CD1C HGD CRP MATN3 TXNL4B MAPRE2 CREB3L4 FCGR3B CRELD1 LAIR1 COLEC10 PGLYRP2 SERPINB13 TPMT ISLR2 MTIF3 PLEKHA7 UPP1 CRIPTO MPO RET COCH FGFR1 CRTAC1 FAM162A NAAA IPCEF1 ARSB NCAN LGALS3 FLII ACAT2 VAMP5 B4GALT6 CPPED1 ANGPT2 B3GLCT PTGR3 TPSB2 ATXN3 PMM1 CTSF FAM151A GALNT13 SPHK2 IFNAR1 TNFSF10 NT5C3A A1BG FASN PDGFRA TIGIT SMPD1 TGFBR3 AGRP PRKCA VSIR PRSS8 FKBP4 IGF1R ADGRE2 SPOCK1 FJX1 AHCY FUCA1 APOL3 MTHFSD OXT HINT1 SKAP1 FN1 KAZALD1 RALB KIRREL2 B3GNT8 MRC2 VSTM2L SELE MBL2 NPTXR CFH CROT B3GAT3 PDGFD IL18R1 PLA2G12B PLA2G2A TNR CES2 UGDH MTPAP SERPINF1 CINP MEGF10 CREG1 DSC2 SERPINA5 AMIGO2 IL2RA CD72 ADAM8 OAF UROS VIT FCMR CLUL1 KPNA6 KIR2DL4 DTX3 TINAGL1 EGFLAM FSTL3 TNFRSF1A IL22RA2 PTGR1 VASH1 HNMT ATRN LRPAP1 TNFAIP6 TAFA5 S100A2 FOLR3 CEACAM8 SIGLEC1 CAMKK1 CD28 HS3ST3B1 AXIN1 MFGE8 IL17D PGF PF4V1 APOH XXYLT1 ERO1B FGL1 RBKS VAT1 IGFBP1 TYRO3 PF4 LARGE1 TMPRSS5 ENGASE CRABP2 PDLIM4 CFHR4 MPPED2 S100A16 PREP CDHR5 ENO2 SNPH C5 VIM UBXN2B TGFBI SARS2 NRTN ACADM HSD17B14 VWA1 LILRB2 PFKFB2 FAP CLSTN1 SERPINA4 BANK1 CD14 NCR1 KYNU FER DCXR ADGRF5 DEFA5 CA3 POMGNT2 PLEKHA1 AGAP2 CTSH CPB1 ITPKA B4GALT1 NDST1 AP1G2 IVD NTN1 CPVL CCNH MANSC1 AOC3 VCAM1 TBCB MRC1 NTM NFKB1 NECTIN4 CCN4 CTRB2 MGMT TPM4 LYZ SLITRK6 DDX19B ESAM CCL22 SLC27A4 PAMR1 ICAM1 NQO1 FKBP1B LILRA4 VCAN LEFTY2 CDNF SYT11 PIGR LYAR SIGLEC9 ALDOB NMB FCRL2 CCL3L1 NELL2 NELL1 MCL1 PRELP TP53I3 AARS1 CACNA2D3 GLIPR2 ACE CPZ CRTAM BCHE TMEM132D SDCBP2 LRP12 CRLF1 MIA GUCA2B CEL HS6ST1 TPPP3 C1QC CPA1 ITGAV CKM OSCAR DCBLD2 HGF COLEC11 REG1B SRI CRISP2 FBP1 IL18 CLEC11A NBL1 CCDC80 CHST15 MMAB ADSS1 ALDOC CCL15 TFPI PSMD9 CLEC3B PIP DAPP1 FUT3 PATE4 SLAMF7 INHBC SCARF1 CYB5A LDHA HRG PCSK2 ALAD PLXDC2 DNAJB11 SNX9 CD8A CFHR2 FTCD ZBTB16 POGLUT1 GGT5 NPW CNDP1 MMP9 SFTPD SCARA5 UMOD SLITRK5 ETFA RMDN1 ATXN10 PLAT GLB1 SPON2 IL22RA1 KITLG GSTP1 DARS1 LGALS1 NUDT5 MGP MAN2B2 NT5E DNAJC10 EPHA1 LILRB5 CD302 ADH1C FCRLB SEMA3E KLK11 THG1L MET AMN CELA2A AKR7A2 LEPR HEXIM2 ADAM23 IL18BP GRHPR BCAT2 CD69 AK1 C4BPA DLD CHST11 CDC27 ASRGL1 CD276 GSR FGF7 ERN1 ADH6 FCGR2A HPCAL1 IL23R NUCB2 RNPEP GZMH LANCL1 STX16 OLFM1 ENDOU PCSK7 CTSS NPTX1 DLL1 RIDA CNP NFASC SHANK3 ICAM4 CXCL5 SERPINA12 MDGA1 CALCOCO2 SULT1A3 PRTG DTD2 MYZAP DRAXIN CD48 PLXNB2 NEO1 HYAL1 GUK1 SMOC1 ANGPT1 ACVRL1 SESTD1 PHPT1 SAT2 COL15A1 CD300E CCL27 CASP3 CD59 FLRT2 TNFRSF1B PRCP CA5A PEBP1 IL27RA ACTA2 SORD SAR1A PON1 GGT1 CCL16 TLR3 COL10A1 PRDX5 CHMP2B GNMT CD300C ALPG ARFIP1 APOL1 AOC1 PXDN PSMB1 VEGFC MAGI2 FOLR1 ENTPD5 CCN2 GP6 GGH PDE5A MTRF1L KLK14 F2 GALNT2 EVA1C S100A4 NNMT MAN1C1 FGFR3 KIR2DL5A TMEM106A MMP3 PCSK9 ENPP2 VMO1 AKR7A3 ORM1 TGFB1 MGAT1 TF DDT NID2 SEPSECS RBP5 TBC1D17 LUM LRIG3 SH3BGRL3 SELP HDHD2 TES PIK3IP1 CD79B PVR TCL1A ACOX1 C6 C1QA PADI2 GP2 GXYLT1 RNASE4 HMBS GSTO1 CTSO PZP CALCOCO1 GATM DNAJB12 SEMA3G RPIA IDUA FES SPRY2 KIAA1549L RNASE1 HCLS1 CLEC6A NIT2 LRP4 CCL14 CAT EPHA4 CXCL12 SNAP29 IL34 PRDX3 ACOT13 SPINT3 VAV1 PTN CLEC1B NRP2 BAIAP2 CELA3A CANT1 PKLR CXADR ACP6 CBR1 BTNL8 DPT RARRES1 RAB21 RILP LCN1 CD5L CLPS PCNP CNTFR MGAT4C BCAN NTF3 CASS4 MAD1L1 MFAP4 TGM3 SAA2 RNASE3 PON2 GPC6 FAM171B SSC5D VTCN1 ST6GAL1 RELT FETUB IL9 IGLON5 PLEK WWP2 NPL GLRX2 ITGB5 ADH1A DNAJB6 PLXDC1 PRTN3
Column: Table1.xlsx-Table_S1_IV_for_MR-exposure

Genes (30): MTTP PLB1 AKT1 SOAT2 PPARA FASN RELA SOD1 MAPK1 ESR1 GSR CAT CASP3 MAPK3 LDLR ABAT ABCC1 HMGCR CES1 GSTP1 GOT1 BCL2 SOAT1 PPARG PTGS2 PTGS1 ADIPOQ APOB AKR1C1 SREBF1
Column: Table1.xlsx-Table_S4_naringenin_targets-Symbol

Genes (11): AKT1 MAPK1 CAT GSTP1 MAPK3 PPARG CASP3 BCL2 SOD1 GSR PTGS2
Column: Table1.xlsx-Table_S4_naringenin_targets-naringenin-OS

Genes (6): HMGCR APOB ADIPOQ MTTP PPARA LDLR
Column: Table1.xlsx-Table_S4_naringenin_targets-naringenin-LM

Genes (131): AIFM1 MAPT CCL2 OLR1 SHC1 PARK7 MAPK14 CYP2E1 VEGFA GSR CYBA PPARGC1A RYR2 G6PD PRDX1 MSRA GAPDH MAPK9 APP PTGS2 JUN CYP1A1 CALM1 NOS1 HSPB1 PON1 ATM BDNF NR3C1 MTFMT CAV1 NOS3 FOXO1 FOXO3 ACADS MAP3K5 OGG1 CPT1A BAX OXSR1 ACE FOS NFKB1 APEX1 ATF6 HBG2 CP XDH ATF4 TNF NARS2 HSPA4 PRDX6 GSTT1 XBP1 SLC6A4 RYR1 HSP90AA1 ERN1 CYP3A4 PRDX2 NFE2L2 HMOX1 MAOA AKT1 TXN MAPK10 CASP3 HSPA5 EIF2AK3 NOS2 ACADM VWF CAT COX5A CYBB CPT2 ACAD9 NQO1 NDUFS4 EIF2S1 HSPA1A APOE PPARG PARP1 GPX1 IL1B ALB CRP TXN2 MAPK3 CYCS SNCA HSF1 IL10 TP53 PNPT1 CRH MTOR GFM1 NUDT1 KNG1 G3BP1 SIRT1 GSTM1 TGFB1 PRDX5 CXCL8 MPO NOS1AP HIF1A GSTP1 IFNG HADHA INS SOD1 EDN1 IL6 PRDX3 PRKN KEAP1 ABL1 DDIT3 SOD3 SOD2 BCL2 ACADVL MAPK8 HADHB MAPK1 UCP2
Column: Table1.xlsx-Table_S5_oxidative_stress_20-Gene_Symbol

Genes (38): CETP USF1 LDLR ANGPTL4 MTTP LCAT ALB PLTP SLC37A4 PCSK9 ADIPOQ GPIHBP1 LIPC INS APOA4 ANGPTL3 PON1 G6PC1 LPL APOC2 APOE LPA PPARA LDLRAP1 NPHS1 HMGCR LIPE APOA5 APOB GHR COG2 APOC3 NPHS2 ABCG8 LMF1 ABCA1 APOA1 APOA2
Column: Table1.xlsx-Table_S6_lipid_metabolism_20-Gene_Symbol

Genes (12): SORT1 LDLR MTTP LDLRAP1 LPA PCSK9 CETP APOC3 ANGPTL3 VLDLR APOB NPC1L1
Column: Table1.xlsx-Table_S7_PPI-node1; Table1.xlsx-Table_S7_PPI-node2

Paper: PMC11518751
